Gene lists read by software from the paper's tables and supplementary files (Rummagene). Names were converted to human gene symbols, whatever the organism studied; row order is not kept.

Genes (1341): ABCA13, ABHD17B, ABI3, ABITRAM, ABO, ABRACL, ACADS, ACKR3, ACOT9, ACRBP, ACSL4, ACTA1, ACTC1, ACTL10, ACTL6A, ACTN1, ACTN3, ACTR6, ACY1, ADPRM, ADTRP, AFG1L, AGBL5, AGMO, AGO1, AHCYL1, AIFM1, AJUBA, AKIP1, ALAS2, ALDH3B2, ALYREF, AMD1, AMMECR1, ANKFY1, ANKRD12, ANKRD31, ANKRD36B, ANKRD39, ANKS3, ANKUB1, ANP32B, ANXA2R, AP5Z1, APBB1, APEX2, APH1A, APOL6, APOOL, APPL1, AR, ARHGAP27, ARHGAP35, ARHGAP6, ARHGDIA, ARHGEF10L, ARHGEF6, ARHGEF9, ARID1A, ARID3A, ARL10, ARL5B, ARL6, ARMC12, ARPC1A, ARPC5L, ARR3, ASB12, ASB3, ASIC1, ASIC3, ASPM, ASTL, ATAD5, ATF2, ATG9B, ATM, ATOSA, ATOSB, ATP1A1, ATP1A3, ATP2A2, ATP5F1B, ATP5ME, ATP5MG, ATP6AP1, ATP6AP2, ATP6V0E1, ATXN7L3, AUH, AURKA, AVPR2, BABAM1, BACC1, BATF2, BCLAF1, BCLAF3, BCORL1, BEND2, BEX1, BEX5, BHLHE40, BHLHE41, BIRC2, BLCAP, BLOC1S6, BNIP3L, BORA, BPGM, BPNT1, BRAT1, BRD3OS, BRK1, BRMS1, BRMS1L, BRPF1, BST2, BTAF1, BUB1B, C12orf42, C16orf89, C1GALT1C1, C1orf116, C20orf202, C20orf203, C20orf204, C5AR1, C6orf52, CA5B, CAAP1, CABP4, CACFD1, CACNA1F, CACNB1, CALD1, CALHM5, CAMK2G, CAMKMT, CAMSAP2, CAMSAP3, CAPZA1, CASK, CASP8AP2, CATSPER3, CATSPERQ, CAV1, CAVIN2, CBLB, CBX2, CCAR1, CCDC102B, CCDC120, CCDC167, CCDC181, CCDC43, CCDC7, CCNB3, CCNDBP1, CCNL2, CCNQ, CCR10, CCZ1B, CD200, CD38, CD40LG, CD79A, CD8B, CDC25C, CDC42BPG, CDC6, CDK11B, CDK14, CDK16, CDK17, CDK2AP2, CDK6, CDKL3, CDKL5, CDKN1C, CDKN2C, CEACAM1, CEACAM6, CEBPD, CECR2, CENPI, CEP104, CEP112, CEP120, CEP128, CEP19, CEP20, CEP295, CEP41, CEP44, CEP85, CEP85L, CEP89, CEP95, CERCAM, CERS2, CERS3, CERS4, CERS5, CERS6, CFAP263, CFAP53, CFP, CGAS, CHD8, CHERP, CHIC1, CHM, CHMP4A, CKLF, CLC, CLCN3, CLCN5, CLEC18B, CLIC1, CLIC2, CLMP, CLTC, CLTRN, CMAS, CMC2, CNBP, CNEP1R1, CNKSR2, CNN1, CNTRL, COA5, COA7, COA8, COG3, COL26A1, COL4A4, COPB2, COX14, COX17, COX20, COX6A1, COX7B, COXFA4, CPAP, CPLANE2, CPQ, CREBL2, CREBRF, CRIP1, CS, CSAD, CSNK2A1, CSTF2, CTAGE1, CTC1, CTCF, CTDSP2, CTF1, CTIF, CTPS2, CUL4B, CUTC, CWC15, CXCR5, CXXC1, CXorf65, CYB561A3, CYBB, CYP2D7, CYTH1, DACH1, DCP1A, DCTN2, DCUN1D4, DDI2, DEK, DGKK, DHX30, DHX38, DIAPH2, DIAPH3, DIMT1, DIPK2A, DLG3, DLGAP4, DMD, DNAAF2, DNAAF3, DNAAF4, DNAJC13, DNAJC2, DNAJC24, DNTTIP2, DOCK1, DOT1L, DPH2, DQX1, DRAP1, DRC1, DUSP1, DUSP2, DUSP22, DVL1, DYNC2I2, DYNLT4, E2F1, E2F7, E2F8, EBF1, EBI3, ECI1, ECI2, EDA, EDA2R, EDC4, EEF1AKMT3, EEF1B2, EEF2K, EFCAB11, EFHC2, EFNB1, EHD2, EIF1, EIF1AX, EIF2S3, EIF3E, EIF3J, EIF4ENIF1, EIF4G2, EIF5AL1, ELK1, ELMOD2, EMG1, ENKD1, EP400, EPC1, EPG5, ERCC6L, ERG, ERLIN1, ERV3-1, ESCO1, ETAA1, ETFBKMT, EVA1C, EXO1, EXOC3L1, EXOC6B, EXOSC4, EXTL3, EZH1, FAAH2, FAM120C, FAM199X, FAM209A, FAM209B, FAM216A, FAM219B, FAM3A, FAM50A, FAM53B, FAM76A, FAM91A1, FAR2, FBLL1, FBRS, FBXL19, FBXO8, FBXW9, FCGR2C, FECH, FERMT2, FFAR4, FGD1, FH, FHL1, FICD, FIGNL2, FIP1L1, FKBP5, FNDC9, FOS, FOXD1, FOXO1, FOXO3B, FOXP3, FRMD8, FRYL, FTSJ1, FUT4, FYRD1, GAB3, GALR2, GAN, GATA1, GATB, GATD1, GBF1, GBP1, GBP2, GCA, GCFC2, GCNA, GDI1, GDPD1, GET3, GGA3, GGTA1, GHDC, GIN1, GJC2, GLA, GLIS2, GLUD2, GMCL2, GMPPA, GMPR, GNB2, GNL1, GPC3, GPHRB, GPI, GPM6B, GPRASP1, GPRASP2, GPRC5D, GPS1, GSK3A, GSTP1, GTF2E1, GTPBP1, GUK1, H2AC11, H2AJ, H2BC26, H3-5, H3C10, HAUS7, HCAR2, HCAR3, HCCS, HCST, HDAC2, HDAC8, HDGFL3, HDIP1, HDX, HECA, HELZ2, HENMT1, HESX1, HEYL, HIGD1A, HIGD2B, HILPDA, HIPK3, HMGA1, HMGB1, HMGB3, HMGN5, HNRNPD, HNRNPF, HNRNPR, HNRNPUL2, HOOK3, HPF1, HSD11B1, HSPA14, HTATSF1, HUWE1, HYOU1, IBA57, IDH3G, IER2, IER3IP1, IFIT2, IFNG, IFT20, IGFLR1, IL2RG, ILF3, INHBE, INKA1, INKA2, IPO5, IQCC, IQCH, IRAK1, IRF2BP1, IRF2BPL, IRF8, ISYNA1, IZUMO4, JPH4, JRK, JTB, JUNB, KANSL1, KANSL1L, KANSL2, KAT6A, KAT6B, KAT7, KAT8, KAZN, KBTBD6, KCNE5, KCNK10, KCNK12, KCTD17, KCTD6, KDM6A, KHDRBS1, KIAA0040, KIAA0319L, KIAA0825, KIAA0930, KIAA1217, KIF15, KIF21A, KIF21B, KIF2C, KIR2DL4, KIR2DS4, KIZ, KLF15, KLHDC1, KLHDC3, KLHL2, KLHL41, KPNB1, KRABD4, KRTAP5-1, KRTAP5-9, L3MBTL1, LACC1, LAG3, LAMP2, LAMP5, LAMTOR1, LAMTOR2, LAMTOR3, LANCL3, LARS1, LAS1L, LCK, LCN12, LCORL, LDOC1, LEF1, LGALSL, LGTN, LIG4, LLGL1, LMO4, LOC391322, LOC728392, LOC728743, LONRF3, LRIF1, LRP1, LRR1, LRRC34, LRRC41, LRRC75A, LRRC75B, LRRN2, LRTOMT, LTF, LUC7L2, LURAP1L, LY6G6F, LYSET, LYSMD2, LYSMD3, LYST, MAB21L3, MACO1, MACROH2A1, MAGED1, MAGED2, MAGEH1, MAGIX, MAGOH, MAGT1, MANBAL, MAOA, MAOB, MAP1S, MAP2K3, MAP3K20, MAP4K2, MAP7D2, MAPK1IP1L, MATR3, MB21D2, MBD3, MBNL3, MCF2, MCM10, MCRIP2, MCU, MED12, MED14, MEF2C, METTL15, METTL16, METTL17, METTL18, METTL21A, METTL22, METTL25B, METTL2A, MEX3D, MFAP4, MFSD12, MIB1, MIB2, MICOS10, MICU1, MID2, MIEN1, MILR1, MIMS1, MIMS2, MINPP1, MIS18BP1, MITF, MMGT1, MMP19, MMP23B, MNMIP1, MNT, MOB1B, MOB3C, MOB4, MORC4, MORF4L2, MOSPD1, MPIG6B, MPLKIP, MROH7, MRPL22, MRPL57, MRPS12, MRPS30, MSANTD1, MSANTD3, MSL3, MSMO1, MSN, MSRB1, MSTO1, MTARC1, MTBP, MTCP1, MTLN, MTMR4, MYADM, MYCBP2, MYCT1, MYEOV, MYH10, MYL12B, MYL6, MYOT, N4BP1, NAA10, NAA11, NAA60, NADK2, NALF2, NANOS1, NAP1L2, NAP1L3, NARF, NARS1, NBEA, NBEAL1, NBPF1, NBPF14, NCAPG, NCDN, NDUFA5, NDUFAF7, NDUFB7, NDUFS3, NDUFS7, NDUFV2, NECAB1, NECAB3, NEFL, NEURL3, NFKB2, NGFR, NHLRC2, NHSL2, NIBAN1, NIF3L1, NKX3-1, NLRC3, NOA1, NOMO2, NOP9, NOXRED1, NPB, NPM1, NPR2, NPR3, NPTN, NREP, NRG2, NRGN, NRM, NRTN, NRXN2, NSD1, NSG1, NTN4, NUP205, NUTF2, NXF3, NYAP1, OAS2, OAZ1, OAZ2, ODAD4, ODC1, OGA, OLR1, OPLAH, OTUB1, OXTR, P2RY1, P2RY11, PABIR3, PADI6, PAIP2, PALLD, PALS1, PAPOLG, PAQR7, PARP12, PARPBP, PATL1, PAWR, PBDC1, PBRM1, PCBP2, PDE7B, PDK4, PDZD11, PDZK1, PECAM1, PET117, PEX11B, PF4, PFDN2, PFDN5, PFDN6, PFKFB1, PGAM5, PGK1, PHAF1, PHF3, PHF6, PHF7, PI4KB, PIDD1, PIEZO1, PIGA, PIK3CD, PIN4, PIPOX, PITPNM1, PKM, PLAC8L1, PLAUR, PLCG1, PLEKHD1, PLOD2, PLPP5, PLPPR2, PLRG1, PLXNB3, PLXND1, PMEL, PMS2, PNISR, PNMA3, PNMA5, PNPLA4, POF1B, POLA1, POLD4, POLDIP2, POLL, POLR2J, POLR3F, POP1, POP7, POTEM, POU2F2, PP2D1, PPAN, PPCS, PPEF1, PPM1D, PPM1E, PPME1, PPP1R15B, PPP1R17, PPP1R21, PPP1R26, PPP1R2B, PPP1R3F, PPP1R7, PPP2R5B, PPP2R5C, PPTC7, PQBP1, PRADC1, PRAF2, PRAG1, PRB3, PRELID2, PRIM2, PRKX, PRL, PRMT1, PRMT2IP, PRMT3, PROSER1, PRPF18, PRPF39, PRPS1, PRPS2, PRR14L, PRR3, PRR7, PRRT4, PRSS41, PRTFDC1, PRXL2A, PRXL2B, PRXL2C, PSD3, PSMA1, PSMB7, PSMC2, PSMD1, PSMD10, PSME3, PTBP1, PTBP3, PTCD3, PTGDR2, PTP4A2, PTPN11, PTPN2, PTPN23, PTRHD1, PUF60, PXDC1, PYCR1, QTRT1, R3HDM4, RAB39B, RAB41, RAB9A, RAB9B, RABL3, RAD23A, RAD51B, RAD51D, RAI2, RALY, RANBP2, RANGRF, RAP2C, RARB, RASAL3, RAVER1, RBBP4, RBBP7, RBFOX3, RBM10, RBM12, RBM14, RBM3, RBM4, RBM41, RBM42, RBM48, RBM7, RBMX, RC3H1, RELB, REPS2, RGCC, RHOT2, RILP, RIMBP3, RIMOC1, RIOK3, RIOX1, RMI2, RNF121, RNF123, RNF135, RNF217, RNF41, ROMO1, RP9, RPL15, RPL18, RPL30, RPL31, RPL35A, RPL36A, RPL37A, RPL41, RPN2, RPP25L, RPS15A, RPS19BP1, RPS20, RPS4X, RPS7, RPUSD2, RRAGB, RS1, RSKR, RSL24D1, RTL5, RTP5, RUBCNL, S100A2, S100A3, SAMD9, SAMTOR, SAP130, SAP18, SAPCD1, SAPCD2, SAT1, SAXO4, SAYSD1, SBDS, SBNO2, SCAF1, SCAF8, SCAMP1, SCARF1, SCIMP, SCML1, SCN1B, SCYL2, SDF2, SDF2L1, SDHD, SEC22B, SEC24A, SEC61A1, SELENOM, SELENOO, SELENOT, SEMA3B, SEMA6B, SEMA7A, SETD5, SETD9, SF3A1, SF3B4, SFR1, SGK3, SH2B1, SH2D3A, SH3BGRL, SH3KBP1, SHOC2, SHROOM4, SLA2, SLC11A2, SLC16A14, SLC16A2, SLC18B1, SLC23A1, SLC25A33, SLC25A35, SLC25A36, SLC25A5, SLC29A2, SLC30A4, SLC35D4, SLC35G1, SLC35G5, SLC37A4, SLC38A1, SLC38A5, SLC38A6, SLC38A7, SLC39A10, SLC43A2, SLC4A10, SLC4A3, SLC50A1, SLC51A, SLC52A1, SLC52A2, SLC6A8, SLC6A9, SLC7A3, SLC9A7, SLC9B2, SLIRP, SLX9, SMARCA1, SMARCA2, SMC1A, SMG8, SMG9, SMIM11, SMIM29, SNRPA1, SNRPD1, SNX13, SNX14, SNX29, SOCS3, SOCS7, SON, SOWAHC, SOWAHD, SOX6, SOX7, SP2, SPACA6, SPAG9, SPATA1, SPATA2, SPATA31G1, SPATA31H1, SPATA32, SPATA6L, SPDYE5, SPI1, SPICE1, SPIN1, SPOCK1, SPON1, SPOPL, SPRYD7, SRPK3, SRPX, SRRM1, SRRM5, SRSF1, SRSF8, SRSF9, SS18L2, SSBP3, SSPN, SSR4, STEEP1, STIP1, STKLD1, STRAP, STRIP2, STYX, SWI5, SWSAP1, SWT1, SYCE2, SYN1, SYN2, SYNCRIP, SYNE1, SYNE3, SYVN1, SZT2, TACO1, TAF1, TAF8, TAF9B, TAMM41, TAOK3, TARP, TASL, TASOR2, TATDN2, TBC1D25, TBC1D32, TBC1D8B, TBP, TCAP, TCEAL3, TCEAL4, TCEAL9, TCEANC2, TEFM, TEKT4, TEN1, TENM1, TESPA1, TET2, TEX29, TEX30, TFDP1, TFEB, TGFB1, TGIF2, THAP1, THAP10, THAP11, THAP7, THOC7, TICRR, TIMELESS, TIMM21, TIMM8A, TIMMDC1, TIMP1, TINCR, TJAP1, TLE4, TLN1, TLR7, TM9SF3, TMA16, TMED7, TMEM120A, TMEM134, TMEM135, TMEM161B, TMEM184C, TMEM187, TMEM214, TMEM216, TMEM219, TMEM230, TMEM237, TMEM240, TMEM245, TMEM255A, TMEM272, TMEM38A, TMSB15B, TMSB4Y, TMUB1, TMUB2, TNFAIP3, TNFRSF8, TNFSF11, TNFSF9, TNRC18, TOGARAM1, TPGS1, TPGS2, TPSB2, TPX2, TRAF4, TRAF6, TRAF7, TRAM1L1, TRAPPC1, TRAPPC12, TRAPPC3, TRAPPC3L, TREM2, TRIM22, TRIM45, TRIM52, TRIR, TRMT1, TRMT1L, TRMT44, TRNAU1AP, TSC22D3, TSG101, TSGA10IP, TSPAN10, TSPAN5, TSPAN6, TSPEAR, TSPYL2, TSR2, TTC1, TTC33, TTF1, TTLL7, TUBB8, TUBGCP6, TUG1, TWF1, TXNDC9, TXNIP, TYROBP, TYW1B, U2SURP, UBA2, UBALD1, UBE2D2, UBE2J1, UBE2NL, UBE2V2, UBE3D, UBL5, UBP1, UBR7, UBXN8, UFL1, UNC119, UNC79, UPF2, UPF3B, UPRT, UQCC2, UQCR10, UQCRHL, USP11, USP18, USP19, USP2, USP42, USP5, USP7, USP9X, UTP25, UTY, UXT, VANGL2, VASP, VAV1, VCPKMT, VIPAS39, VPS11, VPS18, VPS37C, VSIG1, VSTM4, VTA1, VWA3A, VWA7, WAS, WASHC1, WDPCP, WDR13, WDR20, WDR26, WDR48, WDR54, WDR76, WDR83OS, WIZ, WNK4, WNT10A, WRAP73, WWC3, WWTR1, XIAP, XK, XKRX, XPNPEP2, XPO5, XRCC6, XXYLT1, YAE1, YIPF6, YKT6, YPEL5, YTHDF3, ZBED5, ZBED6, ZBED8L, ZBTB12, ZBTB24, ZBTB39, ZC2HC1A, ZC2HC1C, ZC3H7A, ZC4H2, ZCCHC10, ZCCHC18, ZCCHC9, ZDHHC15, ZER1, ZFAND1, ZFAND4, ZFHX3, ZFP36, ZFP69B, ZFP92, ZFR, ZFTA, ZFX, ZMAT1, ZMYND10, ZNF157, ZNF18, ZNF180, ZNF182, ZNF185, ZNF207, ZNF283, ZNF285, ZNF322, ZNF326, ZNF341, ZNF404, ZNF41, ZNF414, ZNF420, ZNF441, ZNF449, ZNF507, ZNF510, ZNF511, ZNF518A, ZNF521, ZNF530, ZNF546, ZNF57, ZNF609, ZNF629, ZNF687, ZNF703, ZNF711, ZNF718, ZNF747, ZNF761, ZNF780B, ZNF787, ZNF8, ZNF81, ZNF821, ZNF850, ZNF91, ZNHIT2, ZRSR2, ZSCAN26
Column: srep39360-s1.xls-Supplemental_Table_1-gene
Caption: Supplementary Tables

Genes (1840): AANAT, AAR2, ABCA1, ABCA5, ABCA6, ABCB1, ABCC6, ABCF1, ABHD12, ABHD13, ABHD16A, ABHD16B, ABHD5, ABLIM3, ABTB1, ACAA1, ACAD8, ACBD3, ACE, ACHE, ACKR1, ACOX1, ACOXL, ACSBG1, ACSBG2, ACSF3, ACSM3, ACTMAP, ACTR10, ACTR3, ADAM11, ADAM17, ADAM23, ADAMTS7, ADAMTSL4, ADAT1, ADCK1, ADCY3, ADCY6, ADD1, ADGRG3, ADH5, ADORA3, AFAP1L1, AFTPH, AGAP4, AGER, AGPAT1, AGPS, AGTRAP, AHDC1, AICDA, AIF1, AK1, AKAP13, AKAP19, AKAP8, AKAP9, AKIRIN2, AKNA, ALDH1A1, ALDH4A1, ALDH5A1, ALMS1, ALOX12, ALPK1, ALPL, AMBRA1, AMIGO3, ANAPC15, ANAPC4, ANGPTL1, ANKRD13C, ANLN, ANP32A, ANP32E, ANXA1, ANXA5, AP1S3, AP2A1, AP3B1, APOBEC3H, AQP1, AQP10, AQR, ARAP2, AREL1, ARFIP1, ARGLU1, ARHGAP10, ARHGAP44, ARHGAP9, ARHGEF18, ARL11, ARL17A, ARL6IP1, ARL6IP6, ARLN, ARMC2, ARMC9, ARMH1, ARPC1B, ARPC4, ARPC5, ARRDC4, ASAH1, ASB14, ASB6, ASCC1, ASGR1, ASH1L, ASNS, ASPH, ASPNAT, ASPRV1, ASPSCR1, ASTE1, ASXL2, ATAD2, ATAD3B, ATAD3C, ATG12, ATG2A, ATG2B, ATG3, ATG4B, ATG5, ATG9A, ATIC, ATP1B1, ATP1B2, ATP23, ATP2B2, ATP2C1, ATP5MC1, ATP5PB, ATP6V0B, ATP6V0D1, ATP6V0E2, ATP6V1D, ATP6V1E2, ATP6V1F, ATP8B2, ATPAF2, ATXN2L, AVIL, AZU1, B4GALT7, BABAM2, BACH1, BAG6, BAHCC1, BAHD1, BANF1, BANK1, BAP1, BAZ2A, BAZ2B, BCAM, BCAP29, BCKDK, BCL11A, BCL2, BCL2L2, BCL3, BCL7A, BEAN1, BECN1, BEND5, BET1, BFAR, BFSP2, BIRC6, BIVM, BKGD, BLOC1S1, BLOC1S4, BMERB1, BMI1, BMP2K, BMPR2, BNIP2, BNIPL, BOD1L1, BRCA2, BRD7, BRI3BP, BRPF3, BSN, BTBD19, BTF3, BTF3L4, BTN2A2, BTN3A1, BUD23, BZW1, BZW2, C12orf57, C16orf46, C16orf54, C16orf86, C17orf107, C19orf53, C19orf73, C1D, C1QL3, C1orf159, C1orf50, C1orf53, C1orf74, C21orf58, C2orf76, C6orf136, C8orf76, C9orf85, CA4, CABIN1, CABP1, CACNB4, CALM2, CALML4, CAMK1, CAMLG, CAMP, CAMTA2, CAPN11, CAPRIN1, CAPS, CARD6, CASP2, CASTOR1, CATIP, CATSPERB, CATSPERG, CBY1, CBY3, CC2D1B, CCAR2, CCDC122, CCDC152, CCDC186, CCDC24, CCDC25, CCDC28B, CCDC39, CCDC57, CCDC61, CCDC71, CCDC85B, CCDC88C, CCDC91, CCL20, CCN2, CCNB2, CCNH, CCNP, CCNY, CCNYL1, CCR7, CCSER1, CCT3, CD14, CD151, CD226, CD244, CD300E, CD320, CD44, CD63, CD68, CD83, CD9, CD93, CDC14B, CDC42, CDC42BPB, CDCA3, CDCA7, CDK2, CDK4, CDKN3, CDT1, CDYL2, CEACAM8, CEL, CEND1, CENPC, CENPP, CENPQ, CENPT, CEP164, CEP170B, CEP350, CEP43, CEP68, CEP78, CES1, CETP, CFAP161, CFAP184, CFAP251, CFAP418, CFAP73, CFB, CFD, CGREF1, CHAC1, CHADL, CHD1, CHD6, CHD7, CHI3L1, CHIT1, CHMP2A, CHODL, CHRNG, CHST8, CIAO1, CIAO2B, CIB3, CIBAR1, CIITA, CILP, CISH, CKAP2L, CKAP4, CKB, CLCN2, CLEC2L, CLEC7A, CLEC9A, CLIP3, CLK4, CLN3, CLU, CMBL, CMIP, CMTM1, CMTM2, CMTM4, CMTM5, CNNM4, CNOT10, CNOT7, CNTD1, CNTNAP3, COA4, COL10A1, COL11A2, COL17A1, COL5A1, COL9A2, COMMD2, COMMD3, COMMD9, COMTD1, COPB1, COPS2, COPS6, COQ6, COQ8B, CPA3, CPEB1, CPLX3, CPSF2, CRAT, CRB3, CREBZF, CRELD1, CRISP3, CRTC1, CRYM, CSDC2, CSK, CSMD3, CSNK1G1, CSRNP1, CTBP1, CTBP2, CTBS, CTDSP1, CTDSPL, CTH, CTNNAL1, CTNNBL1, CTSE, CTSK, CTSS, CTTN, CTU2, CUL7, CUTA, CWC22, CXCL5, CYFIP2, CYLD, CYP2R1, CYP2S1, CYP4F2, CYTIP, DAZAP1, DBF4B, DCAF1, DCAF10, DCAF13, DCAF7, DCAKD, DCTN1, DCTN4, DDA1, DDIT4L, DDR1, DDT, DDX43, DDX46, DDX49, DDX51, DDX52, DDX60, DEFA4, DENND6B, DEPDC7, DEPP1, DERL2, DESI2, DEXI, DFFA, DGCR6L, DGKA, DHCR24, DHPS, DHRS11, DHRS13, DHTKD1, DHX8, DIAPH1, DIO1, DIPK1A, DIXDC1, DLG4, DMAC1, DMTN, DNAI3, DNAJA1, DNAJA3, DNAJC10, DNAJC27, DNAJC30, DNAL4, DNASE1L3, DNASE2, DND1, DNM1, DNMBP, DNPEP, DNTTIP1, DOK1, DOLPP1, DPP3, DPP4, DPY19L1, DRAM1, DRC4, DSP, DSTYK, DTD1, DTWD2, DTX1, DUS2, DUS4L, DUSP11, DUSP28, DXO, DYNC1H1, DYNC1I1, DYNC1LI1, DYRK1B, ECD, ECSIT, EDC3, EDRF1, EEIG2, EFCAB5, EFNA1, EGF, EGR3, EHD3, EHHADH, EID3, EIF2B1, EIF3I, EIF4A3, EIF4E2, ELAPOR1, ELK4, ELL2, ELOVL7, ELP2, ELP3, EMC4, EMC6, EMID1, EMP3, EMSY, ENDOG, ENKUR, ENO3, ENPP4, ENTPD2, ENTPD4, EPB41, EPC2, EPDR1, EPHA4, EPHX1, EPHX2, EPHX4, EPN1, EPRS1, EPS8L2, ERBB3, ERCC3, ERMARD, ERN1, ESAM, ESF1, ESPL1, ESPN, ETS1, ETV2, EXO5, EXOSC10, EXOSC5, EYS, EZR, F13A1, FAAP100, FABP3, FAF2, FAHD2B, FAM120A, FAM151B, FAM167B, FAM168A, FAM168B, FAM171A1, FAM174C, FAM177B, FAM181B, FAM222B, FAM234B, FAM241B, FAM53C, FAM81B, FAM89B, FANK1, FAR1, FARP1, FAU, FAXDC2, FBN1, FBXL12, FBXL2, FBXL20, FBXL22, FBXO22, FBXO3, FBXO36, FBXO42, FBXO48, FCER1G, FGD5, FGF9, FGFBP2, FHIT, FKBP3, FKBP8, FLI1, FLOT1, FMO5, FNDC3A, FNDC3B, FOXC1, FOXJ1, FOXJ3, FOXN3, FRAT1, FREY1, FRMD3, FRRS1, FSIP1, FSTL1, FTSJ3, FUBP1, FUBP3, FXYD7, FYN, FZD1, FZD9, GAB2, GADD45A, GAL3ST1, GALK2, GAMT, GAPT, GAPVD1, GAR1, GASK1A, GBP7, GCNT2, GCNT4, GDE1, GDF15, GEM, GGA2, GGPS1, GHRL, GIGYF2, GINS3, GLCE, GLI3, GLTPD2, GMDS, GMPS, GNA12, GNAZ, GNB5, GNG11, GNG5, GNPDA2, GNPNAT1, GNS, GOLM1, GOLPH3, GOLPH3L, GON4L, GORASP2, GOSR2, GP1BA, GP6, GP9, GPHN, GPLD1, GPM6A, GPN2, GPR141, GPR146, GPR17, GPR180, GPR20, GPRC5B, GPSM1, GPX3, GRAMD2B, GRIN2C, GRK2, GRK3, GRSF1, GSTK1, GSTT1, GTF2E2, GTF2H2, GTF2H4, GTF2H5, GTF2IRD2, GTF2IRD2B, GTPBP10, GUCY1A1, GUCY1B1, GYPC, GZF1, GZMB, H1-0, H1-2, H1-4, H2AX, H2BC11, H2BC17, H2BC5, H3C2, H4C8, HACD2, HACL2, HAP1, HARS1, HAUS3, HAUS5, HBE1, HBG1, HBG2, HBQ1, HDAC3, HDAC5, HDDC2, HEATR5A, HEG1, HELQ, HEMGN, HERC2, HEXIM2, HGD, HGSNAT, HIBCH, HID1, HIRA, HIRIP3, HIVEP3, HJURP, HKDC1, HLX, HM13, HMBOX1, HMG20B, HNRNPA0, HNRNPA1, HNRNPK, HNRNPL, HOMER2, HOMER3, HOMEZ, HOOK1, HOXB4, HPS3, HRK, HSD17B11, HSF1, HSP90AA1, HSP90AB1, HSPA12B, HSPA5, HTR2B, HTRA3, HUS1, IARS1, IBTK, ICA1L, ICAM3, ICMT, IDH3A, IDH3B, IDI1, IER3, IFI27, IFI30, IFI44L, IFI6, IFIT5, IFITM1, IFT172, IFT22, IFT52, IGF2BP2, IGF2BP3, IGF2R, IGFBP2, IGFBP3, IGSF11, IKBKE, IL12A, IL23R, IL24, IL4I1, IL6R, IMMT, IMPA1, IMPDH2, ING4, INO80, INO80B, INPP4B, INTS9, IPO9, IQGAP3, IRAG1, IRAG2, IRF1, ISG15, ISOC1, ISOC2, ISY1, ITGA2B, ITGA3, ITGB1, ITGB3, ITGB5, ITPK1, ITPRIPL2, IWS1, JADE2, JAM3, JMJD1C, JMJD7, KANK1, KANK3, KBTBD11, KCNA5, KCNAB3, KCNH2, KCNH4, KCNJ13, KCNJ15, KCNK13, KCNMB1, KCNMB4, KCTD13, KDELR1, KDM3B, KEL, KHSRP, KIAA0319, KIAA0513, KIAA1143, KIAA1328, KIF13B, KIF18B, KIF1C, KIF23, KIR2DL1, KIR3DL2, KISS1R, KLC1, KLF10, KLHDC8A, KLHL24, KLHL36, KLHL9, KMT5B, KRAS, KRIT1, KRTCAP3, KY, LAMTOR4, LAMTOR5, LAPTM4A, LARP4B, LAYN, LCN2, LCNL1, LDB1, LDHD, LDLRAD3, LGALS1, LGALS3, LGALS8, LGALS9C, LHB, LILRA2, LIMS1, LIMS2, LIN7B, LIPH, LIPN, LKAAEAR1, LMNA, LMOD3, LMTK2, LOXL3, LPAR2, LPAR6, LPXN, LRCH1, LRCH4, LRFN3, LRP11, LRRC26, LRRC37A, LRRC37A2, LRRC37A3, LRRC39, LRRC70, LRRFIP2, LSM2, LSMEM1, LSP1, LTA, LTB, LTB4R, LTBP1, LY6G5B, LY6G5C, LY75, LYL1, LYNX1, M1AP, MAFG, MALT1, MAN2A2, MANSC1, MAP1LC3B2, MAP3K10, MAP3K7CL, MAP4K4, MAP4K5, MAPK13, MAPK8IP1, MAPKAPK3, MAPRE3, MARCHF3, MARCHF7, MAST2, MAT2B, MBLAC1, MBNL2, MCEMP1, MCM6, MCMBP, MDC1, MDK, ME2, MECR, MED16, MED23, MED29, MED30, MEF2D, MEFV, MEGF11, MEGF9, MEI1, MEIS1, MEIS2, MEX3C, MFSD11, MGAT4B, MGLL, MGST1, MICA, MICAL2, MICB, MICU2, MIER3, MIGA2, MINDY3, MINK1, MIOX, MITD1, MKKS, MLH3, MLX, MMD, MMEL1, MMP1, MMP8, MMP9, MMRN1, MMS22L, MOCS1, MORC3, MPC2, MPEG1, MPL, MPZ, MPZL3, MRC2, MRM1, MRPL30, MRPL33, MRPL41, MRPL46, MS4A2, MS4A3, MSI2, MT1E, MTMR12, MTOR, MTUS1, MUC20, MX1, MYB, MYBPC3, MYCL, MYD88, MYL4, MYL9, MYO18A, MYO19, MYO1E, MYO1H, MYO7B, NAA20, NAA30, NABP2, NACC1, NAE1, NAIF1, NAP1L1, NAPEPLD, NAV3, NBPF15, NBPF9, NCAM1, NCF1, NCK1, NCOA1, NDUFA7, NDUFB2, NECTIN1, NEDD4L, NEFM, NEK7, NELFE, NEURL1, NFATC2, NFATC2IP, NFE2, NFIB, NFKBIB, NFKBID, NFKBIL1, NFU1, NGRN, NHLRC1, NHSL3, NICOL1, NID1, NIPBL, NKIRAS1, NLK, NLRC4, NLRP1, NLRX1, NME3, NMRAL1, NMT2, NOD2, NODAL, NOL11, NOL6, NOMO1, NOP10, NOP53, NOS2, NOTCH2, NOTCH4, NPC2, NPDC1, NPHP1, NPLOC4, NPM3, NPPA, NQO1, NR1D1, NR1D2, NR1H3, NR2C2, NR2C2AP, NR4A1, NR5A1, NR6A1, NRBF2, NSMCE3, NSMF, NSUN5, NT5DC1, NT5M, NTAN1, NTPCR, NUAK2, NUDC, NUDT15, NUDT18, NUDT9, NUF2, NUFIP1, NUGGC, NUP210L, NUP214, NUSAP1, NYNRIN, OARD1, OAZ3, ODAD1, ODAD3, OLFML3, OPRL1, OR13A1, OR2B6, OR2W3, OR52N4, OS9, OST4, OSTM1, OTUD1, OTUD3, OXCT1, OXLD1, OXNAD1, OXSM, P3H2, PAAF1, PALD1, PALM, PAN2, PAQR4, PAQR5, PARD6B, PARM1, PARP3, PARP6, PARVB, PBK, PBX3, PCBD2, PCBP1, PCBP4, PCDHGA7, PCF11, PCSK6, PCYOX1L, PDCD2L, PDCD6, PDE3B, PDE4D, PDE4DIP, PDE6B, PDE8B, PDGFB, PDGFD, PDGFRB, PDLIM5, PDPR, PDSS2, PEAK1, PEAR1, PEDS1, PEX11G, PEX12, PEX2, PF4V1, PFKFB4, PFKP, PGAP6, PGK2, PGLS, PHAX, PHC2, PHF2, PHLDA2, PHLDA3, PHLDB2, PIGG, PIGS, PIGT, PIK3C3, PILRA, PINX1, PITRM1, PKHD1L1, PKMYT1, PLA2G4C, PLA2G6, PLAA, PLAAT1, PLAU, PLCXD2, PLEK, PLEK2, PLEKHA4, PLEKHJ1, PLEKHM3, PLK4, PLPP3, PLXNB1, PLXNB2, PNKP, PNMT, PNPLA1, PNPLA8, POGLUT2, POLE2, POLE3, POLG2, POLN, POLR1H, POLR2E, POLR2I, POLR3G, POLRMT, POMGNT1, PPBP, PPFIBP1, PPM1H, PPM1L, PPP1R12B, PPP2R1A, PPP4C, PPT2, PRDM10, PRDX2, PRKAR2B, PRKRA, PRLR, PROM1, PROS1, PROSER2, PRPSAP1, PRR16, PRRC2A, PRRG2, PRRT1, PRSS50, PSMA5, PSMA6, PSMB8, PSMC1, PSMC3IP, PSMC5, PSMD9, PSPH, PTCRA, PTGER3, PTGES, PTGS1, PTOV1, PTP4A1, PTPN18, PTPRK, PTPRN2, PTPRU, PURA, PUS7L, PUSL1, PWP2, PWWP2A, PXDN, QNG1, RAB1A, RAB1B, RAB20, RAB2A, RAB2B, RAB35, RAB3A, RAB40C, RAB43, RAB5C, RAB6B, RAB7A, RABGAP1L, RABIF, RABL2B, RAC3, RALGAPA2, RAMAC, RANBP10, RAP1A, RAP1GAP2, RAPGEFL1, RASGEF1A, RASIP1, RASL10A, RASSF6, RB1CC1, RBFA, RBM23, RBM34, RBM38, RBM43, RBPMS2, RBSN, RCAN1, RCAN3, RCOR3, RECQL5, RERE, RFC4, RFWD3, RFX2, RFXANK, RGL1, RGL4, RGMA, RGS19, RGS3, RGS9, RHCE, RHEX, RICTOR, RINL, RIPOR2, RIPOR3, RMC1, RMDN3, RMND1, RMP64, RNF125, RNF130, RNF138, RNF157, RNF166, RNF2, RNF20, RNF207, RNF213, RNF220, RNF39, ROBO1, ROR2, RPAP2, RPF1, RPL13A, RPL14, RPL17, RPL23, RPL28, RPL3L, RPL8, RPLP0, RPS13, RPS27, RPS6KL1, RPSA2, RRAGA, RRAGC, RRM2, RRP36, RSF1, RSPH1, RSPH3, RTEL1, RTN2, RTN3, RTP4, RUFY2, RUNDC3A, RUNX1, RWDD1, RXRA, RYBP, S100PBP, S1PR1, SACK1A, SAMD1, SAMD14, SASS6, SAXO2, SCAI, SCAMP5, SCARB1, SCD5, SCFD2, SCGB1C1, SCGB3A1, SCO1, SCPEP1, SCRN1, SCUBE2, SCYL3, SDC4, SDHAF3, SDS, SDSL, SEC14L4, SEC14L5, SEC16B, SEC23IP, SECTM1, SEH1L, SEL1L, SELENBP1, SELENOP, SELENOS, SELP, SEPTIN3, SEPTIN5, SEPTIN8, SERBP1, SERINC3, SERPINC1, SERPINE1, SERPING1, SETD1A, SF3B1, SFXN1, SGCE, SGSH, SGTA, SH2D2A, SH2D4B, SH3BGRL2, SH3RF1, SH3TC1, SHC1, SHD, SHE, SHISA4, SHISA7, SHPRH, SIAE, SIAH1, SIGLEC1, SIGLEC15, SIGLEC6, SIGLEC7, SIGLEC9, SINHCAF, SKP1, SLC10A1, SLC15A3, SLC16A1, SLC16A4, SLC17A9, SLC22A1, SLC22A17, SLC22A3, SLC23A3, SLC24A3, SLC25A13, SLC25A16, SLC25A22, SLC25A23, SLC25A24, SLC25A27, SLC25A32, SLC25A38, SLC28A3, SLC2A9, SLC30A5, SLC33A2, SLC35E2B, SLC35E3, SLC35H1, SLC38A9, SLC39A1, SLC39A11, SLC40A1, SLC45A4, SLC4A4, SLC4A5, SLC61A1, SLC6A4, SLC8B1, SLC9A8, SLU7, SMC5, SMPD1, SMPD4, SMU1, SMURF1, SNAPIN, SNN, SNRPC, SNTA1, SNW1, SNX22, SORBS2, SOX12, SOX4, SPA17, SPACA9, SPAG4, SPARC, SPART, SPATA24, SPATA7, SPDL1, SPECC1L, SPEF2, SPEG, SPEN, SPESP1, SPG21, SPG7, SPHK1, SPINT1, SPINT2, SPOCD1, SPON2, SPOP, SPOUT1, SPRTN, SPRYD4, SPSB2, SPSB3, SQLE, SQSTM1, SRBD1, SREBF2, SRFBP1, SSBP2, SSC4D, SSH1, SSH3, SSR2, ST3GAL3, STARD5, STK11IP, STK17A, STK24, STT3A, STX10, STXBP2, STXBP3, SUGCT, SUGT1, SUPT5H, SURF2, SV2A, SYNE4, SYNPO, SYT11, SYT15, SYTL2, TAB2, TAF1A, TAF6, TAF9, TARBP2, TARM1, TAS1R3, TAS2R5, TBC1D22B, TBC1D9B, TBCB, TBCC, TBL1XR1, TBL2, TBL3, TBX19, TBXA2R, TC2N, TCEA3, TCF19, TCHP, TEC, TERF2IP, TESK1, TET1, TFB1M, TGFB1I1, TGM3, TGOLN2, THAP2, THAP3, THAP8, THEM5, THEM6, THEMIS, THOC3, THRA, TIGD7, TIMM13, TIPARP, TIPIN, TIPRL, TK2, TLCD1, TLDC2, TLE6, TLR2, TM4SF19, TM7SF2, TMA7, TMC4, TMEM119, TMEM126B, TMEM131, TMEM131L, TMEM141, TMEM14C, TMEM150C, TMEM158, TMEM161A, TMEM163, TMEM170A, TMEM18, TMEM183A, TMEM222, TMEM252, TMEM39A, TMEM40, TMEM50A, TMEM60, TMEM86A, TMEM86B, TMEM91, TMEM92, TMEM94, TMIGD2, TMOD1, TMOD2, TMOD3, TMOD4, TMPRSS9, TNFAIP1, TNFRSF10B, TNFRSF19, TNFRSF1A, TNFRSF25, TNFRSF9, TNIP2, TNIP3, TNS3, TOMM20L, TOMM22, TOMM40, TOPORS, TOR1AIP1, TP53BP1, TP53BP2, TP53I11, TP53I3, TPM3, TPRN, TPST2, TRABD2A, TREML1, TREML2, TRIAP1, TRIM10, TRIM23, TRIM26, TRIM27, TRIM3, TRIM31, TRIM34, TRIM37, TRIM39, TRIM62, TRIM69, TRIQK, TRMT13, TRMU, TRPM4, TRPM6, TRPV6, TRUB2, TSC22D1, TSLIG2, TSLIG3A, TSLIG3C, TSPAN4, TSPAN9, TSPO2, TSPOAP1, TSR3, TSSK3, TTC13, TTC17, TTC19, TTC28, TTC3, TTC31, TTC38, TTC7B, TTC9, TTC9C, TTLL4, TTN, TTPAL, TUBA8, TUFM, TUT1, TXNDC17, TXNRD1, U2AF2, UAP1L1, UBAC2, UBB, UBC, UBE2H, UBE3B, UBIAD1, UBQLN4, UBXN2A, UBXN6, UBXN7, UCK1, UCP3, UFD1, UHRF2, ULK3, UNC45B, UPB1, URM1, USF3, USP13, USP16, USP36, USP54, USP6, USPL1, UTS2, UVSSA, VAMP4, VARS2, VEPH1, VEZF1, VEZT, VIL1, VILL, VLDLR, VMO1, VN1R1, VPS26C, VPS37B, VPS52, VRK2, VSIG2, VTI1B, VWCE, VXN, WAC, WAPL, WASF1, WASF3, WASHC2A, WBP4, WDHD1, WDR1, WDR24, WDR36, WDR49, WDR6, WDR75, WDR81, WDR97, WFDC3, WNT7A, WRNIP1, WTAP, WWC1, XKR3, XKR9, XRCC3, XRN1, XTBD1, YARS1, YIPF3, ZBTB10, ZBTB17, ZBTB34, ZBTB41, ZBTB42, ZBTB46, ZBTB47, ZC3H11A, ZC3H18, ZC3H3, ZC3HAV1L, ZC3HC1, ZCCHC17, ZCCHC3, ZDHHC1, ZDHHC17, ZDHHC21, ZDHHC5, ZFAND6, ZFP41, ZFR2, ZIK1, ZMIZ1, ZMYM6, ZMYND12, ZMYND19, ZNF117, ZNF124, ZNF134, ZNF135, ZNF141, ZNF142, ZNF143, ZNF154, ZNF165, ZNF20, ZNF211, ZNF222, ZNF224, ZNF226, ZNF229, ZNF230, ZNF256, ZNF263, ZNF274, ZNF277, ZNF280D, ZNF304, ZNF320, ZNF329, ZNF350, ZNF354A, ZNF384, ZNF408, ZNF418, ZNF419, ZNF428, ZNF43, ZNF470, ZNF471, ZNF485, ZNF487, ZNF496, ZNF543, ZNF547, ZNF549, ZNF551, ZNF555, ZNF557, ZNF559, ZNF571, ZNF577, ZNF578, ZNF586, ZNF592, ZNF595, ZNF605, ZNF614, ZNF624, ZNF626, ZNF649, ZNF667, ZNF671, ZNF677, ZNF69, ZNF708, ZNF717, ZNF721, ZNF737, ZNF764, ZNF775, ZNF776, ZNF799, ZNF814, ZNF835, ZNF837, ZNF84, ZNF841, ZNF846, ZNF865, ZNF875, ZNFX1, ZNG1A, ZSCAN16, ZSCAN18, ZSCAN2, ZSCAN25, ZSCAN32, ZSCAN5A, ZSCAN9, ZSWIM7
Column: srep39360-s1.xls-Supplemental_Table_2-gene
Caption: Supplementary Tables

Genes (573): AAR2, ABCA13, ABCB1, ABCF1, ACKR3, ACSBG2, ACSF3, ACSL4, ACTN1, ACTR6, ADAM23, ADCY3, ADGRG3, AFAP1L1, AGBL5, AGER, AKIRIN2, ALOX12, ALPL, ANKRD12, ANKRD13C, AP2A1, APOL6, APOOL, AQP1, AREL1, ARHGAP6, ARHGEF9, ARL10, ARMC12, ARPC4, ASB6, ATAD2, ATG2A, ATP1A3, ATP8B2, AUH, AVPR2, BACC1, BAG6, BATF2, BCAM, BCAP29, BCKDK, BCL3, BCORL1, BEX5, BMP2K, BNIP2, BNIP3L, BRAT1, BRPF1, BTBD19, C12orf57, C16orf54, C16orf89, C17orf107, C19orf73, C1QL3, C8orf76, C9orf85, CAAP1, CABP4, CACFD1, CAMP, CAMSAP3, CARD6, CASK, CASP2, CCAR2, CCDC91, CCNDBP1, CCNQ, CCR7, CD300E, CD320, CD68, CD9, CDC42BPG, CDCA3, CDCA7, CDK2AP2, CDKN2C, CDKN3, CDT1, CEBPD, CEP120, CEP41, CEP89, CERS3, CERS5, CFAP161, CFAP263, CFB, CHERP, CHIC1, CILP, CKAP2L, CLCN3, CLCN5, CLEC2L, CLU, CMBL, CMTM4, CNEP1R1, CNOT10, CNTNAP3, COL11A2, COL17A1, COL4A4, COMMD2, COPS6, COQ8B, COX6A1, COXFA4, CRIP1, CRTC1, CSAD, CSNK2A1, CTDSPL, CTPS2, CUL4B, CYBB, CYTIP, DCAF10, DCAF13, DDIT4L, DDR1, DDX51, DDX52, DGCR6L, DHRS13, DHTKD1, DIMT1, DLG3, DMD, DNAI3, DNAJA1, DNASE2, DNM1, DNMBP, DNTTIP2, DSP, DSTYK, DTWD2, DTX1, DXO, DYNC1I1, DYNLT4, ECSIT, EGR3, EIF3I, EIF4E2, ELK1, EMC4, EMC6, EMP3, EPG5, EPHX4, ERLIN1, ESPN, ETFBKMT, EVA1C, EXOC6B, EZR, FAM168B, FAM53B, FAM76A, FAM91A1, FAR1, FBXL12, FBXL2, FBXL20, FFAR4, FHIT, FMO5, FOXC1, FOXN3, FOXO3B, FREY1, FRRS1, FTSJ1, FTSJ3, FUT4, FYN, GAL3ST1, GAR1, GBP2, GCFC2, GDI1, GGA3, GHRL, GLI3, GMPPA, GMPR, GMPS, GNA12, GNAZ, GPLD1, GPR141, GPR180, GTF2H4, GTF2H5, H2BC5, H3C2, HDAC2, HDAC3, HDGFL3, HDIP1, HEYL, HGSNAT, HIPK3, HIVEP3, HMBOX1, HMGN5, HOXB4, HSD11B1, HSPA14, HUS1, IDI1, IER3, IFIT5, IGF2BP3, IL23R, INKA2, IQGAP3, IRAG2, IRF1, IRF8, ISY1, ITPRIPL2, JRK, KANSL1L, KAT8, KCNMB4, KCTD13, KIAA0319, KIAA1143, KIF15, KIF1C, KIF21A, KIR2DL1, KIR3DL2, KLF15, KRTCAP3, KY, LAMTOR1, LAMTOR2, LARP4B, LCN2, LCNL1, LIN7B, LIPN, LMNA, LMOD3, LRRC41, LTF, LYSMD3, MACO1, MAFG, MAN2A2, MANBAL, MANSC1, MAP3K20, MAP4K2, MAPK13, MARCHF3, MARCHF7, MATR3, MBNL2, ME2, MED16, MED23, MEF2C, MEX3D, MGST1, MICA, MICAL2, MIEN1, MINPP1, MMP8, MNMIP1, MPLKIP, MRPS30, MS4A2, MSI2, MSL3, MSMO1, MUC20, MYH10, MYL9, MYO19, NAA10, NAA20, NAA30, NACC1, NAE1, NANOS1, NARS1, NCAPG, NCK1, NELFE, NEURL1, NFKB2, NFKBIL1, NLK, NLRC3, NOMO1, NPDC1, NPM3, NR2C2, NR4A1, NRG2, NT5DC1, NUGGC, ODAD4, OLR1, OTUD1, OXSM, PAAF1, PALLD, PAQR4, PAQR5, PARP6, PCBP4, PCYOX1L, PDCD6, PDE6B, PDK4, PDPR, PDZD11, PDZK1, PECAM1, PEDS1, PET117, PFKFB4, PFKP, PHAX, PHF7, PIEZO1, PINX1, PITPNM1, PLRG1, PLXNB1, PLXNB2, PNISR, POLD4, POLR2J, POTEM, PPM1E, PPM1H, PPP1R26, PPP1R3F, PPP1R7, PRADC1, PRLR, PROM1, PROSER1, PRPS1, PRPS2, PRPSAP1, PRR14L, PRR3, PRR7, PRRC2A, PRRG2, PRRT4, PRXL2A, PRXL2C, PSMB7, PSMB8, PSMC1, PSMC3IP, PSMD10, PSPH, PTGER3, PTGS1, PUS7L, RAB39B, RAB3A, RAB40C, RAB5C, RABL3, RAI2, RALGAPA2, RBM10, RBM12, RBM14, RBM23, RBM41, RBM43, RCAN3, RHCE, RMC1, RNF166, RNF39, ROMO1, ROR2, RPL41, RPS4X, RRAGC, RS1, RSF1, RSPH1, RTL5, RTP4, RUBCNL, S1PR1, SAMD14, SAPCD1, SCGB1C1, SCIMP, SCN1B, SDC4, SDHD, SDS, SDSL, SEC24A, SELENBP1, SELENOM, SERPINC1, SF3B1, SGK3, SGTA, SH2D2A, SH2D3A, SH3BGRL, SH3BGRL2, SH3KBP1, SHE, SHROOM4, SLC10A1, SLC22A1, SLC25A16, SLC30A5, SLC35E2B, SLC35E3, SLC39A11, SLC4A5, SLC52A2, SLC7A3, SLC8B1, SMARCA1, SMG9, SMPD1, SNAPIN, SOCS7, SORBS2, SOX7, SPA17, SPEN, SPI1, SPINT2, SPRYD7, SPSB2, SSBP2, STEEP1, STK11IP, STK17A, STK24, STXBP2, SUGCT, SWI5, SYT15, TAF9B, TAMM41, TARM1, TBC1D32, TCAP, TCHP, TEX30, TGFB1, TGFB1I1, THAP3, TICRR, TIMM8A, TLDC2, TLE4, TLN1, TLR7, TMEM161B, TMEM214, TMEM39A, TMEM60, TMEM91, TMSB4Y, TMUB1, TNFRSF1A, TNFRSF9, TRAM1L1, TRAPPC12, TRAPPC3L, TRIM10, TRIM22, TRIM26, TRIM3, TRIM31, TRIM62, TRUB2, TSG101, TSPAN4, TSPEAR, TSPO2, TSPOAP1, TSPYL2, TTC28, TTN, UBA2, UBC, UBE2H, UBL5, UBP1, UFD1, UPF2, UPRT, UQCRHL, URM1, USP6, UXT, VARS2, VIL1, VLDLR, VPS11, VSIG1, VSTM4, VWA7, WASF3, WDR1, WDR26, WDR54, WNT10A, WNT7A, WRAP73, WRNIP1, XK, XRN1, YPEL5, YTHDF3, ZBED6, ZBED8L, ZBTB12, ZBTB41, ZC3H7A, ZC3HAV1L, ZCCHC18, ZCCHC3, ZDHHC15, ZFP41, ZFR, ZIK1, ZNF157, ZNF207, ZNF229, ZNF280D, ZNF285, ZNF350, ZNF41, ZNF420, ZNF487, ZNF518A, ZNF530, ZNF557, ZNF571, ZNF577, ZNF578, ZNF586, ZNF595, ZNF624, ZNF703, ZNF717, ZNF865, ZSCAN16, ZSWIM7
Column: srep39360-s1.xls-Supplemental_Table_3-gene
Caption: Supplementary Tables

Paper: PMC5171717
